Paper: PMC8801511
Source: Rummagene, which extracts columns of genes from supplementary tables. Genes are given as human symbols even where the study used another organism, and not in the table's order.

Column: 41392_2021_847_MOESM1_ESM.docx-1-Gene_names
Caption: In the current study, we systematically examined five candidate lncRNAs at 4q**1**  Supplementary files
Genes (7): CDC5L, DHX29, DNAJC9, IMPDH2, PIP, SRPRA, USP10
